Paper: PMC8594182
Gene lists read by software from the paper's tables and supplementary files (Rummagene). Names were converted to human gene symbols, whatever the organism studied; row order is not kept.

Column: 12885_2021_8932_MOESM1_ESM.docx-0-ID
Caption: Additional file 1: Supplementary Table 1 Thirty-eight genes significantly associated with prognosis in LUAD
Genes (33): CCNA2, CCDC137, RACGAP1, COL7A1, ESCO2, GPR37, MYBL2, EGLN3, CDC7, PTGFRN, CEP55, RALGPS2, COL1A1, PTHLH, CDC14A, LMNB2, COL5A2, CCT6A, DBF4, TTYH3, GPI, DEPDC1, ADRB1, CCNE1, CPS1, E2F7, SPOCK1, E2F2, PLK4, SLC16A1, LOXL2, TIMCC, UBE2C

Column: 12885_2021_Article_8932.nxml--Genes
Caption: and 93 mRNAs in order to examine the pattern of differential gene regulation (Fig. **2**)  Results of hypergeometric test and correlation analysis of ceRNAs networkTMEM182MRPL24PITX2RALGPS2GPILMNB2NETO2ANKRD13BADRB1CYBRD1CDC14AID4PARD6BMEIS1TTLL7DSTLRCH2NOVA1GPT2RCC1PLK4PUS7DBF4H1F0SLFN13SKP2E2F2PDIA4CLK2PLEKHG2UBE2CDEPDC1CEP55MYBL2SASH1PEAK1NDST1CCNA2CCNE1HEG1SEMA6AESCO2FAM136ATRAF4SOX4CPS1COL1A1TSPAN18PDK1RAPGEF4E2F7EGLN3SIX4RNF122ZFYVE9KDM5BNHSL1COL7A1CCDC137COL5A2TTYH3RFLNBFIBINLRCH1FZD4SOX12SMOC1SPOCK1GPR37HOXA5SLC16A14RACGAP1PTGFRNTCF4PTHLHDIO2CCT6AOTUB2NPTX1CDC7LOXL2AKT3MLLT11HMGCS1TUBB2AKIF26AKIAA1211PI15HOXB3MAP 2 K6PRKAA2COL4A5SLC16A1
Genes (92): HMGCS1, GPI, SMOC1, E2F2, SLC16A14, LMNB2, CCNE1, H1-0, CCDC137, SLFN13, CCT6A, CPS1, HEG1, RAPGEF4, RALGPS2, LOXL2, CLK2, MLLT11, UBE2C, COL5A2, DIO2, CYBRD1, TIMCC, TTLL7, NETO2, CDC7, CEP55, TRAF4, PRKAA2, ADRB1, GPR37, LRCH2, PDK1, PUS7, COL7A1, GPT2, SPOCK1, KDM5B, PDIA4, PLK4, PLEKHG2, PI15, SLC16A1, SIX4, ANKRD13B, TUBB2A, NPTX1, OTUB2, NHSL1, DEPDC1, NDST1, FZD4, DBF4, PARD6B, HOXA5, HOXB3, KIF26A, FIBIN, PTHLH, NOVA1, TMEM182, COL4A5, EGLN3, SKP2, PEAK1, MYBL2, TSPAN18, PTGFRN, RFLNB, RCC1, SEMA6A, MRPL24, CDC14A, RACGAP1, SOX4, DST, TCF4, ZFYVE9, MEIS1, COL1A1, SOX12, RNF122, SASH1, TTYH3, LRCH1, ESCO2, ID4, E2F7, PITX2, AKT3, CRACD, CCNA2
